Paper: PMC10559630
Source: Rummagene, which extracts columns of genes from supplementary tables. Genes are given as human symbols even where the study used another organism, and not in the table's order.

Column: 13023_2023_Article_2928.nxml--Affected_gene
Caption: signal transducer and activator of transcription 5B (STAT5B), IGF-I or acid-labile subunit (ALS) (Table **1**)  Summary of known genetic causes of SPIGFDIGFALSGHRIGF-IIκBαPAPPA2PTPN11STAT5B
Genes (6): GHR IGF1 IGFALS PAPPA2 PTPN11 STAT5B
